Source: Rummagene, which extracts columns of genes from supplementary tables. Genes are given as human symbols even where the study used another organism, and not in the table's order.

Genes (7): AIF1 C1QA C1QB CD36 CD68 LYZ SELENOP
Column: ADVS-12-2413457-s008.docx-1-M0

Genes (11): CCL5 CD40 CD86 CXCL10 IL1A IL1B IL6 IRF1 IRF5 KYNU TNF
Column: ADVS-12-2413457-s008.docx-1-M1

Genes (32): ARG2 CCL20 CCL4 CD163 CD274 CD276 CLEC7A CSF1R CTSA CTSB CTSD EGF FN1 IL10 IL1R2 IL1RN IL4R LYVE1 MMP14 MMP19 MMP9 MSR1 PDCD1LG2 TGFB1 TGFB2 TGFB3 TNFSF12 VEGFA VEGFB VEGFC VEGFD WNT7B
Column: ADVS-12-2413457-s008.docx-1-M2

Genes (6): CD163 CD68 GAPDH IL10 IL6 MRC1
Column: ADVS-12-2413457-s008.docx-4-Genes_Human

Genes (97): ACAT2 ACO1 AKR1B1 AKR1C1 AKR1C2 ARHGAP24 ARID5B ARMC9 ATP2B1 BDKRB2 BIRC3 CACNB2 CALD1 CD44 CDH18 COL3A1 CSF1 CXCL2 CXCL3 CXCL8 CYB5R3 DNER DOCK10 DPYD DSTN EREG ETS2 FOSL1 GBP2 GCH1 GRAMD2B H3-3B HIVEP2 HSP90AA1 ICAM1 IER3 IFNGR2 INPP4B IRAK2 IRF1 ITGA11 ITGB8 KYNU LMNTD1 LPAR1 LRIG1 LRP8 MAP2K3 MAP3K5 MAP3K8 MECOM MEIS1 MGAT4C MGP NAMPT NAV3 NEK10 NFKB1 NFKB2 NFKBIA NFKBIZ NNMT NR3C1 NRP1 PARVA PDGFRA PDLIM5 PHLDA1 PID1 PIK3R3 PLEKHG2 PLPP3 PNRC1 PTMA RASGEF1B REL RELB RGL1 S100A4 SEMA3C SLC9A9 SLIT2 SON SPAG16 SPRY4 STAG1 STAT3 SUSD6 SVIL TNC TNFAIP2 TNFAIP3 TNFAIP8 TNIP1 TP63 TRAF3 WTAP
Column: ADVS-12-2413457-s003.xlsx-Table_S2-DEGs_Related_to_Figure_5B_DEG_t-test

Genes (93): AARS1 ABCA1 ABCC2 ABLIM3 ACAD11 ACSL1 ADAMTSL4 AHNAK2 AKAP13 AKNA ANPEP ASNS ATM ATP1A2 BLTP1 BTAF1 CALCOCO2 CCDC14 CEP152 CLEC2D COL28A1 CORIN CTIF CYP4X1 DDRGK1 DLG5 DMGDH DMKN DNHD1 DOCK11 DUSP1 DYNC1H1 EEF2 EIF1 ERGIC1 EZH1 FASTKD1 FGD4 FLNA FOXO1 HACE1 IARS1 IL20RB ITGB4 KCNMA1 KIZ LAMA3 LAPTM5 LENG8 LIFR LPIN3 MAT2A MBNL1 MBNL2 MIOS MME MPRIP MTCL1 OGT OSBPL5 PARP4 PFKFB3 PHKA1 PLXNA3 PNISR PPP1R13L PSAP PSAT1 PTPDC1 PTPRF RNF213 RPL37A SKIC3 SLC16A7 SLC20A1 SLC22A15 SLC7A11 SLC7A5 SORT1 SREBF1 SRSF1 SUN1 TGFBI TIAL1 TOP6BL TSC22D3 TUT4 TXNIP TXNRD1 USP45 VEGFA VWDE XPOT
Column: ADVS-12-2413457-s003.xlsx-Table_S2-Unnamed_6

Genes (96): ACAT2 AKR1B1 AKR1C1 AKR1C2 ARHGAP24 ARID5B ARMC9 ATP2B1 C3 CALD1 CAMK2D CAPZB CD44 CDH18 COL3A1 CSF1 CXCL2 CXCL8 CYB5R3 DOCK10 DPYD DSTN EIF5B EREG ETS1 ETS2 EXT1 FNDC3B GRAMD2B H3-3B HIVEP2 HSP90AA1 IER3 INPP4B IRAK2 IRF1 ITGA11 ITGB8 JMJD1C KYNU LINGO2 LMNTD1 LPAR1 LRIG1 LRP8 MAML2 MAP2K3 MAP3K5 MECOM MEIS1 MT2A NAMPT NAV3 NEK10 NFKB1 NFKB2 NFKBIA NFKBIZ NNMT NR3C1 NRP1 PARVA PDLIM5 PHLDA1 PID1 PIK3R3 PITPNB PLPP3 PNN PNRC1 PRKD1 PTMA RASGEF1B RELB RGL1 S100A4 SEMA3C SIK3 SLIT2 SNRNP70 SON SPAG16 STAG1 STAT3 SUPT6H SVIL TGFBR3 TNFAIP3 TNIP1 TP63 TRAF3 VCL WTAP XRCC5 YWHAB ZNF804A
Column: ADVS-12-2413457-s003.xlsx-Table_S3-DEGs_Related_to_Figure_S4C_Wilcoxon_test

Genes (91): AARS1 ABCA1 ABCC2 ACAD11 ACSL1 ADAMTSL4 AHNAK2 AKAP13 AKNA ANPEP AOC3 ASNS ATM ATP1A2 ATP1A4 CALCOCO2 CEP152 CLEC2D CLMN COL28A1 CORIN CTIF CYP4X1 DDRGK1 DLG5 DMGDH DMKN DNHD1 DOCK11 DUSP1 EIF1 EZH1 FASTKD1 FGD4 FLNA FOXO1 HACE1 IARS1 IL20RB ITGB4 KCNMA1 KIZ LAMA3 LAPTM5 LENG8 LIFR LPIN3 MAT2A MIOS MME MTCL1 NEBL OGT OSBPL5 PARP4 PFKFB3 PKD1L2 PLXNA3 PNISR PPP1R13L PSAP PSAT1 PTGS1 PTPDC1 PTPRF RNF213 RPL37A SLC22A15 SLC38A1 SLC7A11 SLC7A5 SORT1 SREBF1 SUN1 SYCP2L TFCP2L1 TGFBI TNNI3K TOP6BL TSC22D3 TUT4 TXNIP TXNRD1 USP45 VDAC3 VEGFA VSIR VWDE XPOT ZBTB16 ZNF248
Column: ADVS-12-2413457-s003.xlsx-Table_S3-Unnamed_6

Genes (22): ARID5B ATN1 CDH18 CNKSR3 CRIM1 CTSD EGR1 FASN FNDC3A FRMD4A HIVEP1 JUN KYNU MAP3K5 NFKBIA PDLIM5 PID1 PLPP3 PLXNA3 SAA1 SAMD4A SLC7A2
Column: ADVS-12-2413457-s003.xlsx-Table_S8-Unnamed_1

Genes (22): AKR1C2 ARID5B ATN1 CNKSR3 CRIM1 CTSD FASN FNDC3A FRMD4A HIVEP1 KYNU LENG8 MGAT4C NABP1 NFKBIA PDLIM5 PER1 PLPP3 PLXNA3 SAA1 SAMD4A SLC7A2
Column: ADVS-12-2413457-s003.xlsx-Table_S8-Unnamed_7

Paper: PMC12021108
